Paper: PMC6135885
Source: Rummagene, which extracts columns of genes from supplementary tables. Genes are given as human symbols even where the study used another organism, and not in the table's order.

Column: fmed-05-00244.nxml--Proteins
Caption: above, SRA regulates NR transcriptional activities through directly or indirectly interacting with NRs (Table **1**)  Protein partners of lncRNA SRAPRARGRERTRRARMyoDSF-1Dax-1PPARγSRC-1P68P72Pus1pPus3pCTCFSHARPSLIRPHP1γLSD1PACTTRBPDicerArgonaute2NANOGWDR5MLL1MLL2EZH2RBBP5ASH2LEEDSUZ12OCT4FOXO1
Genes (19): AR, ASH2L, CTCF, DDX17, DICER1, EED, EZH2, FOXO1, KDM1A, KMT2A, NANOG, NR5A1, POLD3, POU5F1, RBBP5, SLIRP, SPEN, SUZ12, WDR5
